Paper: PMC6985188
Source: Rummagene, which extracts columns of genes from supplementary tables. Genes are given as human symbols even where the study used another organism, and not in the table's order.

Column: 41598_2020_57787_MOESM1_ESM.docx-3-Gene
Caption: produced using an established differentiation protocol in adherent unconfined monolayer culture (Fig. 1A, Table **S1**)  Supplementary data
Genes (10): HNF4A NKX6-1 SOX2 PDX1 HNF1B NKX2-2 ONECUT1 SOX17 GAPDH FOXA2
